Source: Rummagene, which extracts columns of genes from supplementary tables. Genes are given as human symbols even where the study used another organism, and not in the table's order.

Genes (10): AMOTL1, CCN1, CCN2, GAPDH, LATS1, PARD6B, PGAM5, PPP2CA, STK24, YAP1
Column: 41467_2025_56444_MOESM1_ESM.pdf-26-Genes

Paper: PMC11802746
